Paper: PMC11290223
Source: Rummagene, which extracts columns of genes from supplementary tables. Genes are given as human symbols even where the study used another organism, and not in the table's order.

Column: 12967_2024_5433_MOESM1_ESM.docx-5-Gene_Names
Genes (22): AGBL1 C1GALT1C1 CCDC170 CFAP58 COL4A1 DPYS DSG4 FLG FRAS1 GATA4 HNF1B KLKB1 L1CAM MID1 OSGEP PKHD1 SCN5A SLC25A20 SOD3 TGM6 TH TOE1
